Gene lists read by software from the paper's tables and supplementary files (Rummagene). Names were converted to human gene symbols, whatever the organism studied; row order is not kept.

Genes (2267): A1BG, A2M, A4GNT, AAMDC, AATF, ABCA1, ABCB5, ABCC3, ABCC4, ABCC6, ABHD14A, ABHD14A-ACY1, ABHD14B, ABHD16A, ABL1, ABTB2, ACAD8, ACBD3, ACBD5, ACMSD, ACOT2, ACOT7, ACOT8, ACSF3, ACSL4, ACTB, ACTC1, ACTL6A, ACTR10, ACTR1A, ACY1, ADAM10, ADAM17, ADAMTSL4, ADCK2, ADCY3, ADCY6, ADCYAP1, ADGB, ADGRB3, ADGRG1, ADGRL1, ADGRL2, ADNP, ADORA1, ADORA2A, ADPRH, ADSL, AFF3, AFF4, AFTPH, AGAP1, AGAP3, AGAP4, AGBL5, AGO1, AGPAT1, AGPAT4, AHI1, AHNAK, AIG1, AKAP13, AKAP17A, AKT3, ALDH3A1, ALDH3B1, ALG11, ALG12, ALLC, ALMS1, ALOX5, ALX3, AMACR, AMER3, AMMECR1L, AMZ2, ANG, ANK1, ANKEF1, ANKFN1, ANKH, ANKRD11, ANKRD12, ANKRD17, ANKRD18A, ANKRD42, ANO1, ANO6, ANP32A, ANXA11, ANXA2R, AOPEP, AP1S1, AP2B1, AP3B2, AP3M1, AP3S2, AP4E1, API5, APLNR, APOA1, APOBEC3G, APP, ARAP1, ARAP2, ARF4, ARF6, ARFGEF1, ARHGAP19, ARHGAP26, ARHGAP32, ARHGAP44, ARHGAP8, ARHGDIA, ARHGEF15, ARHGEF2, ARHGEF28, ARHGEF35, ARHGEF38, ARHGEF6, ARHGEF7, ARID1A, ARID1B, ARID4B, ARIH2, ARL3, ARMH3, ARPC3, ARPIN-AP3S2, ARRB1, ARRDC1, ASAP1, ASB16, ASB3, ASCC3, ASH1L, ASIC4, ASMT, ASXL2, ATE1, ATF5, ATF6, ATG101, ATG7, ATOX1, ATP11B, ATP13A4, ATP1A1, ATP1B3, ATP2A1, ATP2B2, ATP2B4, ATP5F1E, ATP6AP1, ATP6V0A1, ATP6V1C1, ATP6V1C2, ATP7A, ATP8B1, ATP9B, ATXN1, ATXN7L3, AVL9, AZIN1, B3GNT8, B4GALT1, B4GALT6, BABAM2, BACC1, BACE1, BACH1, BAG2, BAHCC1, BAIAP2, BAZ1A, BBOX1, BBS12, BCAM, BCAN, BCAP29, BCAR3, BCAS3, BCAT1, BCDIN3D, BCL10, BCL11A, BCL2, BCL6, BCR, BDKRB1, BDKRB2, BEND7, BGN, BHLHE40, BICC1, BIN1, BIN3, BIRC2, BLK, BLOC1S1, BLOC1S5, BLOC1S6, BMAL1, BMERB1, BMF, BMP2K, BMP6, BMP7, BMP8B, BMPR1A, BMPR2, BMX, BNC2, BNIP1, BOLA3, BPTF, BRAF, BRD2, BRD3, BRD4, BRI3BP, BRMS1L, BRWD1, BRWD3, BSCL2, BSG, BTBD1, BTBD3, BTBD9, BTC, BTF3, BTG1, BTNL2, BTRC, BZW1, BZW2, C10orf71, C10orf95, C11orf24, C11orf98, C14orf180, C14orf39, C16orf46, C16orf82, C1QTNF1, C1QTNF3, C1QTNF6, C1orf21, C22orf39, C2CD4D, C2orf81, C6, C8orf44-SGK3, C8orf76, CA12, CA2, CA3, CA5A, CABLES1, CACNA1C, CACNB1, CACNB2, CACTIN, CACYBP, CALCOCO1, CALHM2, CALM3, CALML3, CALR, CAMK1, CAMSAP1, CAMTA1, CAND2, CAPN10, CAPN11, CAPN15, CARD11, CARD16, CARD19, CARNMT1, CARS1, CASK, CASP1, CASP6, CASTOR2, CASZ1, CATSPER2, CATSPERB, CAV1, CAVIN2, CBLL1, CBR3, CBY1, CC2D1B, CC2D2A, CCAR1, CCAR2, CCDC107, CCDC121, CCDC144A, CCDC157, CCDC180, CCDC28B, CCDC32, CCDC43, CCDC60, CCDC7, CCDC90B, CCDC92, CCL3L1, CCL3L3, CCL4L1, CCL4L2, CCNB2, CCNC, CCND2, CCNE2, CCNJ, CCNT2, CCT2, CCT4, CD164, CD24, CD2AP, CD2BP2, CD44, CD59, CD63, CD68, CD84, CD8B, CD9, CDC20, CDC27, CDC42, CDC50A, CDC73, CDH12, CDH13, CDH23, CDH7, CDIN1, CDIPT, CDK11B, CDK6, CDKN1A, CDKN2A, CDKN2B, CDR2, CEACAM16, CEACAM19, CEACAM6, CEBPZ, CEBPZOS, CELF2, CENPH, CEP131, CEP20, CEP290, CEP350, CEP78, CEP83, CEP85L, CERCAM, CERK, CERS1, CERS4, CERS6, CFAP100, CFAP126, CFAP221, CFAP298, CFAP69, CFAP70, CFLAR, CHCHD1, CHD2, CHD4, CHFR, CHIC2, CHID1, CHKA, CHKB, CHL1, CHMP1B, CHMP3, CHN2, CHODL, CIBAR1, CIMAP1C, CIRBP, CKAP4, CLASP1, CLCF1, CLCN7, CLDN14, CLDND1, CLEC18C, CLEC4A, CLHC1, CLOCK, CLPB, CMIP, CMSS1, CNKSR2, CNN3, COA6, COA8, COL15A1, COL16A1, COL18A1, COLEC11, COLEC12, COMMD10, COP1, COPA, COPB2, COPG1, COPG2, COQ7, CORO1A, CORO1B, CORO2B, COX20, CPAMD8, CPE, CPEB1, CPEB2, CPNE1, CPNE2, CPQ, CPSF1, CPVL, CRACR2B, CRBN, CRELD1, CRHR1, CRIM1, CRISPLD2, CRLF3, CSDE1, CSGALNACT2, CST3, CTCF, CTDSP1, CTNNBIP1, CTSC, CTSD, CUL1, CUL3, CUX1, CUZD1, CYB5D2, CYFIP2, CYP11A1, CYP20A1, CYP3A4, CYREN, CYRIB, D2HGDH, DARS1, DBNDD2, DBNL, DCAF8, DCBLD2, DCDC2C, DCPS, DCTN6, DCUN1D2, DDIT4, DDN, DDX11, DDX39B, DDX3X, DDX5, DENND10, DENND11, DENND3, DENND4C, DENND6A, DEXI, DGCR6L, DGUOK, DHX15, DHX9, DIABLO, DIAPH1, DIMT1, DIP2A, DIPK1B, DISC1, DISP1, DISP2, DLG3, DLGAP1, DLGAP4, DLX2, DMTF1, DNAAF5, DNAH10, DNAH2, DNAJC5, DNAJC9, DNASE2, DNM3, DOCK6, DOCK7, DOK3, DORIP1, DOT1L, DPH5, DPM1, DPP3, DPP4, DPY19L2, DPY19L4, DR1, DRC4, DSC3, DSCAM, DSCAML1, DTHD1, DTNB, DTNBP1, DTX2, DUSP1, DUSP19, DUSP5, DYM, DYNLT2B, DYRK3, DZIP1L, EBF1, ECE1, ECT2L, EDIL3, EDRF1, EEF1E1, EEF2K, EEF2KMT, EEIG1, EEPD1, EFS, EGFL8, EGFLAM, EGFR, EGLN2, EHD4, EIF2AK3, EIF2AK4, EIF3E, EIF4A2, EIF4ENIF1, EIF4G2, EIF4H, EIF5, ELFN1, ELK4, ELOVL2, ELOVL5, ELP6, EMC10, EMC3, EML4, EML6, EMP2, EMSY, ENAH, ENDOU, ENHO, ENPP2, ENPP4, ENPP7, ENSA, EPB41L4A, EPB41L5, EPC1, EPHA1, EPHB2, EPM2A, ERBB4, ERBIN, ERC1, ERC2, ERCC1, ERICH2, ERICH6, ERN1, ERO1A, ERV3-1, ESYT2, EXD2, EXOSC4, EXTL2, EYA2, EYS, EZR, FAAP100, FABP5, FADD, FAM107B, FAM110B, FAM111A, FAM120A, FAM133B, FAM135A, FAM151B, FAM168A, FAM174B, FAM194C, FAM24B, FAN1, FANCD2, FANCL, FAR2, FARP1, FARSA, FAT2, FBLN2, FBN3, FBXL13, FBXL16, FBXL19, FBXL7, FBXO25, FBXW8, FCGR2B, FCGR3A, FDPS, FER1L6, FERD3L, FGGY, FHL2, FIBCD1, FILIP1L, FIP1L1, FKBP1A, FKBP8, FLCN, FLI1, FLOT2, FLVCR1, FMC1-LUC7L2, FMO1, FN1, FNBP1, FNDC3B, FNTA, FOS, FOSL2, FOXB1, FOXC1, FOXC2, FOXD2, FOXD3, FOXE3, FOXK2, FOXN2, FOXN3, FOXP2, FOXP4, FPGT-TNNI3K, FRK, FRMD4A, FRMD6, FRY, FSD2, FSIP1, FSIP2, FSTL1, FSTL4, FTL, FTO, FUS, FUT2, FXYD6, FXYD6-FXYD2, FYN, G3BP1, GAB1, GABRA3, GALNT18, GALNT4, GALNT8, GALNT9, GAPDH, GAR1, GAREM1, GATA2, GATA6, GATC, GCC2, GCLC, GCOM1, GCSAM, GCSAML, GDF1, GDF11, GFOD1, GGT1, GGTLC2, GHRL, GIGYF2, GJA9, GKN2, GLDN, GLIS2, GLRX5, GLS, GMDS, GMFG, GMPPA, GNA13, GNAL, GNAS, GNG3, GNG4, GNGT1, GNL3L, GNPDA2, GOLGA6B, GOLGA6L10, GOLGA6L9, GOLGA8G, GOLGA8H, GOLGA8R, GOLM2, GOLPH3, GON7, GORAB, GOSR2, GOT2, GP1BB, GPAT2, GPN1, GPR107, GPR63, GPR75-ASB3, GRAMD1A, GRAMD1C, GRAPL, GRB2, GREB1, GREB1L, GRIA3, GRIN1, GRIP2, GRK3, GRK6, GRM6, GRPEL2, GRPR, GSPT1, GTF2A1, GTF2F2, GTF2I, GTF3C2, GTF3C5, GTF3C6, GUCY2C, GUF1, GYG2, H1-10, H2AC18, H2AC19, H3-3A, H4C14, HACE1, HAS2, HAT1, HAUS2, HAUS7, HBE1, HBG2, HBP1, HCCS, HCFC1, HDAC5, HDAC9, HEATR6, HEBP1, HECTD2, HECW1, HERC1, HERC2, HERPUD1, HEY2, HFM1, HGS, HHAT, HHLA1, HIBADH, HIF1A, HIPK1, HK2, HLA-A, HLA-DRB1, HLA-DRB5, HLA-F, HMBOX1, HMGA2, HMGCS1, HMGN3, HNF1A, HNF1B, HNRNPA1, HNRNPD, HNRNPK, HNRNPL, HNRNPU, HNRNPUL2, HOMER3, HOXA1, HOXB5, HOXB6, HOXC6, HOXC9, HOXD1, HOXD3, HP1BP3, HS2ST1, HSD17B1, HSD17B2, HSPBP1, HYCC2, HYOU1, ICA1, ICAM1, ICAM4, ID2, IDH1, IDH3B, IER3, IFFO1, IFITM2, IFNE, IGF2BP3, IGF2R, IGSF10, IGSF23, IKBKB, IKZF2, IL17RB, IL1RAPL1, IL2RB, IL4I1, IL6ST, IL7, ILRUN, IMMP2L, IMMT, IMPDH2, IMPG2, INCA1, INF2, ING2, INKA2, INO80, INO80B, INO80D, INPP5A, IP6K1, IPO11, IPO13, IPO7, IPPK, IQCC, IQCJ-SCHIP1, IQGAP1, IQSEC3, IRAG1, IRAG2, IRAK1, IRF2, IRF2BP2, IRX4, ISM1, ITGA9, ITGAV, ITGB1, ITGB3, ITGB8, ITGBL1, ITPKB, ITPR1, ITPRID2, ITPRIPL2, IWS1, JARID2, JAZF1, JMJD1C, JPT1, JTB, KANK1, KANSL1, KANSL1L, KATNIP, KBTBD7, KCNAB1, KCNIP2, KCNJ1, KCNJ15, KCNJ16, KCNK12, KCNMA1, KCNMB2, KCNQ1, KCNQ3, KCTD1, KCTD17, KCTD21, KCTD6, KDM2B, KDM4A, KDM5C, KDM7A, KDM8, KIAA0825, KIAA1328, KIF18B, KIF26B, KIF2C, KIF9, KIRREL3, KLC1, KLC2, KLF13, KLF7, KLHL24, KLHL3, KLK15, KMT2A, KMT2C, KMT2E, KNG1, KPNA1, KPNB1, KRTAP5-2, KSR1, KTN1, LAMA2, LAMA4, LAMB1, LANCL1, LAPTM5, LARGE1, LARP1, LASP1, LATS2, LBHD1, LCN6, LCOR, LDAH, LDB1, LDLRAD3, LDLRAD4, LGALS8, LHFPL3, LHFPL6, LHX1, LIF, LILRA6, LILRB3, LIMA1, LIMD2, LIMS1, LIN7A, LINC02210-CRHR1, LINGO1, LIPE, LIPI, LIPT1, LMCD1, LMO3, LMO7, LMTK1, LMX1B, LNPK, LOXL4, LPCAT3, LRCH3, LRFN2, LRMDA, LRP1, LRRC23, LRRC32, LRRC34, LRRC37A3, LRRC47, LRRC70, LRRC75A, LRRC8C, LRRC8D, LSAMP, LSG1, LSS, LTBP4, LUC7L2, LUC7L3, LY6K, LYLDT1, LYPLAL1, LYRM2, LYVE1, LYZ, MACROD2, MAD1L1, MAEA, MAFG, MAGI1, MAGI2, MAL2, MALSU1, MAML2, MAN1A1, MANBA, MANEA, MAP1LC3B, MAP2K7, MAP3K10, MAP3K2, MAP3K4, MAP3K9, MAP4K3, MAP6, MAP7, MAPK1, MAPKAPK5, MARCHF6, MARCHF7, MARCHF8, MARCO, MARF1, MARVELD3, MAST1, MAST4, MAT2A, MATN3, MATR3, MAX, MAZ, MBNL1, MBOAT2, MBP, MCF2L, MCHR1, MCL1, MCM3AP, MCMDC2, MCPH1, MCTP1, MCU, MDN1, MEAK7, MECOM, MED12L, MED13, MED13L, MED26, MED8, MEF2C, MEGF8, MEIOC, MEIS1, MEIS2, MELTF, MEST, METRNL, METTL4, MFSD1, MFSD6, MGA, MGAT4A, MGRN1, MIA3, MICAL3, MICOS10, MICOS10-NBL1, MINDY2, MIPOL1, MITD1, MKLN1, MKX, MLIP, MLLT6, MMS22L, MNT, MNX1, MOB3B, MORC2, MORN1, MOV10, MPDU1, MPHOSPH8, MPPE1, MPPED2, MPRIP, MROH7, MRPL12, MRPL20, MRPL23, MRPL30, MRPL38, MRPL4, MRPL43, MRPS16, MRPS30, MSC, MSH2, MSRB3, MSTO1, MTA1, MTCL1, MTERF4, MTHFD1, MTHFD1L, MTOR, MTPAP, MTPN, MTRF1, MTRF1L, MTSS1, MTURN, MTUS1, MUC12, MVB12A, MXD1, MYADM, MYCBP, MYCN, MYDGF, MYH14, MYH7, MYH9, MYL12A, MYL12B, MYL9, MYLK, MYNN, MYO1D, MYO5A, MYO6, MYZAP, N4BP2, NAA38, NAALADL2, NACC1, NAGK, NAMPT, NAPEPLD, NARF, NARS2, NASP, NAV2, NBPF10, NBPF12, NBPF20, NBPF8, NBPF9, NCAPG2, NCBP2, NCMAP, NCOA2, NCOR2, NDE1, NDFIP1, NDUFB2, NDUFV2, NDUFV3, NECTIN2, NECTIN3, NECTIN4, NEDD4, NEK11, NEURL3, NEXN, NFAT5, NFE2L1, NFE2L2, NFE2L3, NFIA, NFKBID, NFKBIZ, NFYA, NGEF, NHERF1, NIN, NINJ2, NIPA1, NIPBL, NLGN3, NLRC5, NMBR, NME1, NME1-NME2, NME2, NMT2, NNT, NOB1, NOL10, NOL4L, NOL7, NOM1, NOP14, NOVA1, NPAS2, NPEPL1, NPIPA7, NPNT, NPRL3, NQO2, NR1D1, NR2C2, NR2F1, NR4A1, NR4A2, NR6A1, NRDC, NRF1, NRG3, NRP2, NRROS, NRXN3, NSD3, NSF, NUCKS1, NUDT13, NUDT19, NUDT3, NUDT4, NUMA1, NUP107, NUP153, NUP188, NUP50, NUP62, NUSAP1, OAZ2, OAZ3, OBSCN, ODF2, OGG1, OGT, OLA1, OPN1MW, OPN1MW2, OR10AC1, OR2G2, OR2G3, ORC2, OS9, OSER1, OSGEPL1, OSMR, OTP, OTUB1, OTUD6B, OTULIN, OVOL1, P2RX5, P2RX7, P4HA1, P4HA2, P4HTM, PA2G4, PABPC1, PABPC4, PACRG, PACS1, PAK3, PAM16, PANK2, PAPOLA, PAQR5, PARD3, PARD3B, PARG, PARP14, PATJ, PAX2, PAXBP1, PBRM1, PBX3, PCBP2, PCDHGA1, PCDHGA10, PCDHGA11, PCDHGA2, PCDHGA3, PCDHGA4, PCDHGA5, PCDHGA6, PCDHGA7, PCDHGA8, PCDHGA9, PCDHGB1, PCDHGB2, PCDHGB3, PCDHGB4, PCDHGB5, PCDHGB6, PCDHGB7, PCF11, PCGF3, PCMT1, PCMTD2, PCNA, PCSK6, PCYT1A, PDCD2L, PDCD4, PDCD6IP, PDCL, PDE1C, PDE4C, PDE4D, PDE4DIP, PDE5A, PDE6A, PDGFA, PDGFRA, PDHB, PDK1, PDLIM3, PDLIM7, PDPK1, PDPR, PDSS1, PDX1, PDZRN3, PEAK1, PEDS1, PEDS1-UBE2V1, PEF1, PEG3, PELI1, PELI3, PELP1, PERP, PEX5L, PEX7, PFDN5, PFKP, PFN2, PGAP4, PGAP6, PGM2L1, PGM5, PGR, PHACTR3, PHC2, PHC3, PHF20L1, PHF21B, PHLDA1, PHRF1, PHYHIPL, PI15, PI4K2B, PI4KB, PICK1, PIEZO2, PIGX, PIK3C2B, PIK3CD, PIK3CG, PIK3IP1, PIK3R3, PIN1, PIP5K1C, PIR, PITPNB, PITPNC1, PIWIL3, PKD1, PKIB, PLA2G4E, PLAGL1, PLB1, PLBD1, PLCB1, PLCD4, PLCXD2, PLEKHG3, PLEKHG4B, PLIN1, PLPP1, PLS3, PLSCR3, PLXNA2, PNISR, PNKD, PNOC, PNPLA2, POC1B, POC1B-GALNT4, POFUT2, POFUT4, POGLUT3, POLA1, POLD1, POLD4, POLDIP3, POLG, POLH, POLK, POLR1C, POLR2M, POM121, POMZP3, POTEH, POU2F1, POU3F1, POU5F1, PPAT, PPFIA1, PPFIA2, PPM1B, PPM1E, PPM1L, PPP1R12A, PPP1R15B, PPP1R21, PPP1R35, PPP2R3A, PPP2R5A, PPP2R5C, PPP2R5E, PPP3R1, PPP4R3B, PPT2, PRDM1, PRDM15, PRDM16, PRDX2, PRELID3B, PREP, PRH1, PRH2, PRICKLE2, PRKAG1, PRKAR1B, PRKAR2A, PRKCE, PRKCH, PRKD1, PRKD2, PRKG1, PRKRA, PRLHR, PROK1, PROSER2, PROZ, PRPF39, PRPH, PRR12, PRR36, PRR4, PRR5, PRR5-ARHGAP8, PRR5L, PRR7, PRRC2B, PRRT1, PRRT3, PRRX1, PRSS22, PRTFDC1, PSCA, PSD3, PSENEN, PSMB8, PSMB9, PSMD14, PSMG1, PSMG2, PTBP2, PTCH1, PTCHD4, PTDSS2, PTGER3, PTGER4, PTGFRN, PTGS1, PTGS2, PTK6, PTOV1, PTP4A2, PTPN12, PTPN2, PTPN21, PTPN23, PTPRC, PTPRG, PTPRK, PTPRM, PTPRN, PTPRN2, PUM2, PUM3, PURB, PVR, PXDC1, PXDN, PXN, PXYLP1, PYGO2, QKI, QSOX1, QTGAL, QTMAN, RAB11FIP2, RAB11FIP5, RAB12, RAB29, RAB2A, RAB3GAP2, RAB40A, RAB4A, RAB4B, RAB5C, RABGAP1L, RABL2A, RACK1, RAD51, RAD51D, RAI1, RAI2, RALBP1, RALY, RAMP2, RAPGEF3, RARA, RASSF1, RASSF3, RASSF4, RB1CC1, RBAK-RBAKDN, RBBP6, RBBP8, RBM12, RBM14, RBM14-RBM4, RBM15, RBM19, RBM3, RBM38, RBM39, RBM4, RBMS1, RBMS3, RBMY1F, RBMY1J, RBPJ, RBSN, RC3H2, RCAN2, RCAN3, RCC1, RCC1L, RCC2, RCN1, RCOR3, REC8, REEP5, RELCH, REPIN1, RERE, REV1, REV3L, REXO1, RFFL, RFPL1, RFX2, RFX3, RFX5, RGPD1, RHBDD1, RHBDL2, RHBG, RHOA, RIC1, RIPK1, RIPK2, RIPOR1, RLN3, RMDN2, RNASE11, RNASE12, RNASE4, RNASEH1, RNASEK, RNF103-CHMP3, RNF126, RNF138, RNF139, RNF144A, RNF146, RNF185, RNF215, RNF220, RNF26, RNF32, RNPEP, RORA, ROS1, RPL23A, RPL28, RPL30, RPL37A, RPP40, RPS10-NUDT3, RPS11, RPS14, RPS17, RPS8, RRM2B, RSBN1L, RSKR, RSRP1, RTN4RL1, RUMY2, RUMY4, RUNX1, RWDD3, SACK1E, SACK1H, SALL1, SALL2, SAMM50, SAP30BP, SAP30L, SAPCD1, SARAF, SARNP, SAV1, SBF2, SBSPON, SCAMP1, SCG5, SCHIP1, SCN8A, SCNM1, SCNN1G, SCTR, SCUBE1, SCUBE3, SDCBP2, SDE2, SDK1, SDK2, SEC11A, SEC14L1, SEC14L2, SEC22B, SEC24B, SEC31A, SEC62, SEL1L3, SELENOO, SEMA3E, SEMA4G, SEMA6D, SENP1, SEPTIN10, SEPTIN3, SEPTIN4, SEPTIN5, SEPTIN7, SEPTIN9, SERINC5, SERP2, SERPINB9, SERTAD3, SERTAD4, SESN1, SET, SETBP1, SETD5, SETD7, SF3B1, SFMBT2, SFRP1, SGK3, SGO1, SGPL1, SGSM3, SH3BP4, SH3D19, SH3GLB1, SH3PXD2A, SHANK2, SHANK3, SHC1, SHC3, SHC4, SHISAL2A, SHOC1, SHOC2, SHPRH, SHROOM3, SIK3, SIM1, SIN3B, SIPA1L3, SIRT5, SIX3, SKA2, SLA, SLAIN2, SLBP, SLC10A7, SLC12A2, SLC12A7, SLC13A4, SLC14A2, SLC16A1, SLC16A4, SLC16A7, SLC17A3, SLC18A2, SLC18B1, SLC1A7, SLC20A2, SLC24A3, SLC24A5, SLC25A10, SLC25A15, SLC25A24, SLC25A25, SLC25A27, SLC25A51, SLC25A53, SLC27A1, SLC28A2, SLC2A11, SLC2A4, SLC30A5, SLC35D2, SLC35D4, SLC35E1, SLC35E2B, SLC35F4, SLC35G2, SLC39A1, SLC39A11, SLC39A14, SLC3A2, SLC44A1, SLC44A3, SLC45A2, SLC45A4, SLC46A1, SLC51A, SLC5A4, SLC5A9, SLC66A2, SLC6A1, SLC6A3, SLC9A5, SLC9A9, SLCO2A1, SLCO3A1, SLCO4A1, SLF2, SLIT1, SLIT3, SLX1B, SMAD2, SMAD5, SMARCD3, SMG6, SMIM10L1, SMIM14, SMIM29, SMURF1, SNAP25, SNAP47, SND1, SNED1, SNF8, SNRK, SNRNP27, SNTA1, SNTB1, SNTB2, SNX27, SOCS3, SOCS5, SOCS7, SOS1, SOX9, SP100, SP110, SP2, SP3, SP5, SPAG9, SPARCL1, SPART, SPATA3, SPATA31A3, SPATA32, SPATS2, SPDEF, SPDYA, SPDYE1, SPECC1L, SPEG, SPI1, SPIDR, SPIRE2, SPNS2, SPOPL, SPRY4, SPSB4, SPTBN1, SPTBN5, SPTY2D1, SRF, SRGAP1, SRGAP2B, SRL, SRP14, SRRM4, SRSF1, SRSF11, SRSF3, SRSF4, SRSF9, SSH2, SSRP1, SSTR5, ST18, ST3GAL1, ST3GAL3, ST6GAL1, ST7, STAG2, STARD7, STEAP1, STEAP2, STK24, STK3, STK38, STK40, STRC, STT3B, STX11, STX12, STX18, STX5, STX8, STXBP1, SUDS3, SUGCT, SULT1A3, SULT6B1, SUN2, SUPT16H, SUPT7L, SUSD2, SUV39H2, SV2C, SVIL, SWT1, SYCP2L, SYMPK, SYNCRIP, SYNE1, SYNJ1, SYS1, SYTL3, TACC1, TAF12, TAF6L, TAGAP, TAP1, TAS2R13, TAS2R14, TAS2R19, TAS2R20, TAS2R30, TAS2R31, TAS2R41, TAS2R43, TAS2R46, TAS2R50, TAS2R60, TATDN2, TBC1D10B, TBC1D15, TBC1D22A, TBC1D3C, TBC1D3F, TBC1D3G, TBC1D3H, TBC1D8, TBC1D9, TBCA, TBX2, TCAF2, TCAIM, TCF20, TCF4, TCP11L1, TCP11L2, TCTN2, TEAD1, TEF, TENM3, TEPSIN, TES, TEX10, TEX14, TFEB, TFEC, TFIP11, TG, TGFB2, TGFBRAP1, TGIF2, TGIF2-RAB5IF, THADA, THAP9, THEM5, THRA, THY1, TIAL1, TICAM2, TIMMDC1, TIMP2, TIPE1, TIPE3, TJP2, TK2, TLCD2, TLCD4-RWDD3, TLE1, TLE5, TM4SF1, TM4SF18, TM4SF19, TM6SF1, TMBIM4, TMC7, TMCC2, TMCO1, TMED4, TMED7, TMED7-TICAM2, TMEFF2, TMEM11, TMEM132D, TMEM14B, TMEM161B, TMEM179, TMEM184B, TMEM209, TMEM223, TMEM229A, TMEM233, TMEM256, TMEM263, TMEM265, TMEM268, TMEM41A, TMEM44, TMOD1, TMOD2, TMOD3, TMOD4, TMPRSS6, TNFAIP3, TNFAIP8L2-SCNM1, TNFRSF10A, TNFRSF10C, TNFSF10, TNFSF12-TNFSF13, TNFSF13, TNK1, TNNI3K, TNNT2, TNPO1, TNRC18, TNS2, TOMM40, TOPORS, TOR1AIP1, TOX, TP53, TP53TG5, TP63, TP73, TPCN2, TPD52, TPP1, TPPP, TPRG1, TPT1, TPTEP2-CSNK1E, TRA2A, TRA2B, TRAF2, TRAF3IP2, TRAF7, TRAM2, TREX2, TRHDE, TRIM17, TRIM2, TRIM29, TRIM33, TRIM37, TRIM38, TRIM39, TRIM52, TRIM7, TRMT10B, TRMU, TRNAU1AP, TROAP, TRPA1, TRPC4, TRPM2, TRPM5, TRPV2, TRRAP, TSBP1, TSEN54, TSHZ2, TSHZ3, TSLIG2, TSLIG3A, TSNAX, TSPAN3, TSPAN4, TSPEAR, TSPOAP1, TTC17, TTC21B, TTC23L, TTC28, TTC29, TTC36, TTC39C, TTC4, TTC9, TTN, TTYH1, TTYH2, TTYH3, TUBA1B, TUBA1C, TUBB, TUBB2A, TUBB4A, TXLNB, TXNDC5, U2AF2, U2SURP, UBAC2, UBE2B, UBE2D3, UBE2E1, UBE2G1, UBE2R2, UBE2V1, UBE2W, UBE3C, UBR5, UBR7, UBTF, UBXN6, UCHL3, UCK2, UFC1, UFD1, UFL1, UGDH, UGT1A10, UGT1A3, UGT1A4, UGT1A5, UGT1A6, UGT1A7, UGT1A8, UGT1A9, ULK1, UNC119B, UNC13A, UNC5B, UNC5D, UNC93B1, UNKL, UPB1, UPK3B, UPP2, UQCC5, USP12, USP27X, USP37, USP54, USP6NL, UTP14C, UTP6, UVRAG, VAC14, VAMP3, VAV2, VDAC3, VEGFD, VGLL4, VIM, VLDLR, VPS11, VPS13B, VPS26C, VPS33B, VPS37B, VSTM4, VTI1A, VWA1, VWA5B1, WAC, WAPL, WARS1, WARS2, WASHC1, WASL, WBP1, WDFY3, WDR11, WDR24, WDR38, WDR54, WDR5B, WDR73, WDR74, WIPF1, WNT2B, WRAP53, WTIP, WWC1, WWTR1, XKR4, XPC, XPO1, XRCC3, XXYLT1, YES1, ZBED3, ZBTB10, ZBTB20, ZBTB35, ZBTB37, ZBTB38, ZBTB46, ZBTB5, ZC3H12A, ZCCHC17, ZDHHC20, ZDHHC24, ZDHHC4, ZEB1, ZEB2, ZER1, ZFAND3, ZFHX2, ZFHX3, ZFHX4, ZFP28, ZFP36L2, ZFP41, ZFP69, ZFPM2, ZFX, ZFY, ZHX1, ZHX1-C8orf76, ZHX2, ZIM2, ZMIZ1, ZMPSTE24, ZMYM3, ZMYM4, ZNF100, ZNF107, ZNF114, ZNF133, ZNF143, ZNF155, ZNF160, ZNF184, ZNF197, ZNF224, ZNF225, ZNF23, ZNF234, ZNF251, ZNF260, ZNF28, ZNF280D, ZNF304, ZNF326, ZNF337, ZNF341, ZNF347, ZNF350, ZNF362, ZNF365, ZNF367, ZNF384, ZNF41, ZNF410, ZNF420, ZNF423, ZNF433, ZNF436, ZNF462, ZNF468, ZNF473, ZNF496, ZNF497, ZNF503, ZNF512, ZNF521, ZNF528, ZNF529, ZNF544, ZNF573, ZNF582, ZNF587B, ZNF596, ZNF606, ZNF608, ZNF667, ZNF674, ZNF688, ZNF689, ZNF701, ZNF705A, ZNF71, ZNF710, ZNF726, ZNF737, ZNF761, ZNF775, ZNF777, ZNF785, ZNF787, ZNF790, ZNF814, ZNF83, ZNF852, ZNF891, ZNF98, ZNFX1, ZNHIT2, ZNRF3, ZRANB2, ZSCAN16, ZSCAN2, ZSCAN22, ZSCAN5A, ZSWIM4, ZSWIM5
Column: 13046_2020_1664_MOESM3_ESM.xls-up_test_vs_ctrl-Unnamed_20
Caption: V4.0 is designed for the global profiling of human LncRNAs and protein-coding transcripts, Table S**1**  Additional file 3

Genes (427): AAK1, ADCYAP1R1, ADGRG1, AEBP2, AFF3, AGO2, AGO3, AGPS, AJAP1, AKIRIN2, ANK1, ANK2, ANKRD13C, ANKRD50, ANOS1, AP1S2, AP3M1, APLP2, ARF6, ARHGEF38, ARID4A, ARL15, ARRDC3, ARX, ASF1A, ASH1L, ASXL3, ATAD1, ATG4D, ATL2, ATP11A, ATP2B2, ATP5MC3, ATP7A, ATRX, ATXN1, ATXN1L, AZIN1, B3GAT2, BAZ2A, BAZ2B, BBC3, BBX, BICD2, BLOC1S5, BMPR1A, CACNA2D1, CACNA2D2, CADM1, CAMK2D, CAND1, CANX, CBFA2T2, CCND2, CCT5, CDH20, CDH8, CDK6, CDS2, CECR2, CHD7, CHD9, CILK1, CKB, CLYBL, CNIH1, CNOT1, CSNK1G1, CSRNP2, CSRNP3, CTDSPL2, CTNNB1, CTTNBP2NL, CUL3, CYRIB, DAB1, DCAF12, DCBLD2, DCC, DDIT4, DDX3X, DENR, DHX15, DIP2C, DMD, DNAAF9, DNAJC5, DNM3, DPP6, DPY19L1, DPY30, DPYSL5, DTX3, DUSP19, DVL1, DYNLL2, EBF1, ECE1, EDC3, EIF1, EIF4B, EIF4G2, ELAVL2, ELOC, ELOVL5, ELP4, EMP2, EMX1, ENAH, ERN1, ESRRG, ETS1, EYA3, EYA4, FAM110B, FAM168A, FAM76B, FAT3, FBN2, FBXL16, FBXL7, FBXO28, FMR1, FOS, FOXO1, FOXP1, FOXP2, FRMD4A, FUBP3, FYB1, FZD3, GABBR2, GABRA1, GABRA3, GABRB1, GALNT13, GALNT3, GALNT7, GDE1, GDF10, GDI2, GJA9, GLCCI1, GLG1, GLI2, GNAL, GNB1, GOT2, GPR37, GRIN2A, GRM1, GTF2A1, H2AZ2, HCN1, HCN4, HDGF, HDX, HEG1, HIPK1, HIVEP3, HMGCR, HNRNPF, HNRNPU, HOMER1, HOXA9, HOXB2, HOXD12, HS2ST1, HTR7, IDE, IGF1R, IGFBP5, INO80D, IQCJ-SCHIP1, IRAG1, ITGB8, JAKMIP2, JDP2, JUN, KAT6A, KAT6B, KBTBD2, KBTBD8, KCNB1, KCND3, KCTD12, KCTD15, KCTD16, KDM3B, KDM6B, KDM7A, KIAA1549, KIF13A, KIF26B, KIF3A, KIF5C, KLC2, KLF7, KLHL23, KLHL28, KMT2D, KMT5A, KPNA4, KTN1, LANCL3, LARP4B, LCOR, LHX1, LLGL1, LMO4, LONRF3, LRCH2, LRFN5, LRP12, LRRN3, LSAMP, MAP2, MAPK8, MARCHF7, MBD1, MBNL1, MCFD2, MDGA2, MEIS2, MEX3A, MEX3B, MFSD6, MGA, MGAT4A, MIDN, MIER3, MLLT10, MNT, MORN4, MPND, MRPS25, MSH6, MTMR2, MYBL1, MYCBP, MYLK, MYOCD, NCOA2, NDRG2, NDRG4, NECTIN3, NEGR1, NEXMIF, NFAT5, NFIA, NFIB, NME7, NOL7, NOTCH1, NPTX1, NR5A2, NRK, NUFIP2, NXPH1, NYAP2, OTUD7B, PAK5, PAX2, PBXIP1, PCDH10, PCDH9, PCF11, PCSK5, PDE3A, PDE4A, PDE4D, PFDN6, PGGT1B, PGM2L1, PHF6, PIEZO1, PITPNA, PLXNC1, PMP22, PPARGC1A, PPARGC1B, PPP2CA, PRDM10, PRDM15, PRDM16, PRKAR2A, PRKCA, PRKD3, PROSER1, PRP4K, PSME4, PSPH, PTAR1, PTPN4, PTPRD, PTPRF, PTPRJ, PTPRS, PTPRU, PURA, PURB, QKI, RAB18, RAP1B, RASGEF1B, RASGRF1, RBFOX2, RBMS3, REV1, RFX7, RLIM, RNF11, ROCK1, ROCK2, RORB, RSBN1L, RTF1, RUNX1, SCAPER, SCHIP1, SCN1A, SCN3A, SCN4B, SEPTIN11, SEPTIN6, SESN3, SHC3, SHROOM4, SIAE, SIK2, SLC23A2, SLC24A4, SLC25A16, SLC25A3, SLITRK4, SMARCA4, SOCS2, SOCS7, SOX1, SOX5, SPCS3, SPOCK1, SPRED1, SRSF1, SRSF10, SRSF4, SSPN, SSX2IP, ST8SIA3, STK24, STRBP, STT3B, STX7, STXBP5L, SV2A, SYT14, TAF13, TAOK1, TBX1, TCF12, TCF3, TCF4, TENT2, TET2, TET3, TFEC, TGIF1, THBS1, TIA1, TM9SF4, TMCC1, TMED10, TMED7, TMEM107, TMEM132D, TMEM135, TMEM200C, TMF1, TMPO, TNIK, TNPO1, TNR, TOP1, TOX, TPD52, TPM3, TRAF3, TRIM71, TSC22D2, TSPAN14, TSPAN3, TSPAN5, TXLNG, U2SURP, UBE2E3, UBE2F, UBE2N, UBR3, UHMK1, USP13, USP24, USP49, USP6NL, VPS54, WASHC4, WDR26, WDR47, XPO4, YAF2, YWHAG, YWHAQ, ZBTB10, ZBTB20, ZBTB34, ZC3H12A, ZC3H6, ZEB1, ZFAND3, ZFX, ZIC1, ZNF367, ZNF385D, ZNF470, ZNF532, ZNF638, ZNF770, ZNF804B
Column: 13046_2020_1664_MOESM2_ESM.xlsx-TargetScan7-Ortholog_of_target_gene
Caption: miR-139 was performed by TargetScan, and 430 downstream target genes were obtained (shown in “**TargetScan7.1__miR-139-5p.predicted_targets.xlsx**)  Additional file 2

Genes (206): ACMSD, ACSL4, ADCY3, AFTPH, ALDH3B1, ALG12, ANKH, ANKRD12, ANO6, AP4E1, ARHGEF35, ASCC3, ATF6, ATP13A4, ATP6V1C1, ATP8B1, ATP9B, AVL9, BCAN, BCAP29, C8orf44-SGK3, CABLES1, CACYBP, CBY1, CC2D1B, CCDC180, CCNT2, CD24, CENPH, CEP83, CERCAM, CHCHD1, COLEC12, CPAMD8, CPNE1, CUZD1, DDX11, DGUOK, DIMT1, DIPK1B, DISP1, DOCK7, DYNLT2B, EBF1, ECT2L, EIF3E, EMC3, ENAH, ENPP4, ERICH2, ERO1A, FABP5, FAM174B, FAM24B, FARP1, FBXL19, FLVCR1, FOXN3, FOXP4, FSD2, GALNT4, GCLC, GCSAM, GOLGA6L10, GOLGA6L9, GON7, GPR107, GRB2, H2AC18, H2AC19, HAT1, HCCS, HDAC5, HHAT, HNRNPU, HYOU1, IL6ST, INKA2, IPO11, IPPK, IRAK1, ITGB1, JARID2, JPT1, KANK1, KLC1, KRTAP5-2, KTN1, LAMB1, LRRC70, LYRM2, MAPKAPK5, MARCO, MAT2A, MATR3, MAZ, MBNL1, MCF2L, MCM3AP, MCPH1, MCU, MDN1, MELTF, MIA3, MKLN1, MMS22L, MSH2, MYLK, NASP, NBPF20, NBPF9, NCAPG2, NDUFV2, NFE2L1, NFKBID, NPAS2, NUDT13, NUDT19, OAZ3, PAK3, PDCD6IP, PDK1, PEDS1-UBE2V1, PELI1, PELP1, PFN2, PHF20L1, PI4KB, PIK3CD, PLCB1, PLEKHG4B, PLIN1, POC1B, POC1B-GALNT4, POLR1C, PPFIA1, PRKAR2A, PRRT3, PRTFDC1, PTGFRN, PTPRC, PTPRM, RAI1, RALBP1, RBM12, RBM3, RCC1L, RIPK2, RNASEH1, RNF220, RPP40, SCG5, SCNM1, SCNN1G, SEC62, SGK3, SH3D19, SH3GLB1, SIPA1L3, SKA2, SLC16A7, SLC24A5, SLC2A11, SLC35D4, SLC39A1, SLC45A4, SOCS3, SP5, STK3, SVIL, TACC1, TBC1D8, TCP11L2, TGFB2, TM4SF1, TM4SF19, TMOD4, TNFAIP8L2-SCNM1, TNFRSF10C, TRIM2, TRIM37, TRIM39, TRIM52, TRNAU1AP, TRPC4, TSNAX, TSPAN3, TTC21B, TTN, TUBA1B, TUBB2A, UBE2V1, UBR7, USP27X, WWTR1, ZBTB37, ZFHX3, ZFPM2, ZHX2, ZNF100, ZNF280D, ZNF304, ZNF521, ZNF674, ZNFX1, ZSWIM5
Column: 13046_2020_1664_MOESM5_ESM.xls-up_test_vs_ctrl-Unnamed_20
Caption: combined with the significantly different ones obtained from our own experimental chip analysis (Table S**3**)  Additional file 5

Genes (385): A1CF, AATF, ACAA2, ACSM5, ADAMTS17, ADAMTSL3, ADK, ADORA2A, AGAP9, AKR1C1, AKR1C2, AKR1C3, AKR1C8, AMT, AMY2B, ANGPT4, ANGPTL4, ANK1, ANKRD44, ARHGAP15, ARIH1, ASAH1, ASMTL, ATOH8, ATOSA, AVPR1A, B4GALT1, BABAM2, BAG3, BAZ2B, BCAN, BCAT2, BLOC1S1, BNIP2, C14orf93, C1orf167, C1orf21, C8B, CA3, CACNA1G, CADM1, CAMK1D, CAMK2D, CAMTA2, CAPN15, CAPN7, CCDC170, CCDC81, CCM2L, CD302, CD36, CDC14B, CDH1, CEACAM1, CEACAM8, CHKB, CHURC1-FNTB, CLK4, CLN8, COQ9, CPB2, CPS1, CPT1B, CXCL17, CYFIP2, CYP2D6, CYP2D7, CYP2E1, CYP2U1, DAB1, DAPK1, DCAF11, DCXR, DDTL, DEFB130A, DENND6A, DEPDC1B, DGKB, DHODH, DHRS4, DIXDC1, DNAI2, DNAJC16, DNAJC25, DNAJC25-GNG10, DNM3, DNMT3L, DOCK1, DOCK9, DSG2, DYRK4, E2F1, EAF1, EGFL7, EHBP1, EIF4B, ELAVL4, ELP4, ENDOU, EPN1, ERRFI1, ETFB, EVPLL, EXO5, F10, F11, FAAP20, FAM107A, FAM181A, FAM47E-STBD1, FAM86B2, FARS2, FETUB, FGL1, FIP1L1, FLVCR2, FMC1-LUC7L2, FMNL2, FMO4, FMR1, FNTB, FOLR1, FOXP1, GABPB1, GAS6, GCC2, GINS4, GLYATL1, GNA11, GNAQ, GNRHR, GOLGA6L10, GOLGA6L9, GPR35, GREM2, GRIN2B, GRK5, GRK6, GRTP1, H2AZ2, HADH, HAL, HAND2, HAO2, HCK, HHIP, HIKESHI, HIPK1, HLCS, HNF4A, HNRNPH1, HNRNPM, HOXC4, HOXC5, HOXC6, HOXD11, HPD, HS3ST3B1, HS3ST4, HSD17B3, HTR2A, ID2, IDI1, IDI2, IFT70A, IGF1, IQSEC3, ITIH4, JAKMIP2, JDP2, KBTBD11, KCNA3, KCND2, KCND3, KCNIP3, KDSR, KIFC3, KIR2DL1, KIR2DL3, KIR2DL4, KIR3DL1, KIRREL3, KLF15, L3MBTL4, LAMA4, LAMA5, LHX8, LILRB1, LIPE, LMCD1, LMO3, LNX1, LONP2, LPIN2, LRMDA, LRRN2, LTA4H, LUC7L2, LY75-CD302, MAN2C1, MAP2K5, MAPK6, MAPKBP1, MAPT, MARCHF6, MBNL2, MBTPS1, MCF2L, METTL6, MICU3, MINPP1, MMADHC, MPC1, MSRB3, MTA1, MTHFS, MVB12A, MYBL2, MYDGF, MYRIP, NAV2, NBPF10, NBPF11, NBPF14, NBPF20, NBPF8, NBPF9, NDP, NDRG2, NDUFAF1, NF1, NFATC3, NFIA, NICN1, NLRP9, NOX5, NPR1, NR1H2, NRXN1, NT5C1A, NT5DC3, NTN1, OBSCN, OGFR, PAOX, PBX3, PDGFB, PDXDC1, PEX14, PIGO, PLA2G12B, PLCH1, PLCZ1, PMCH, PMVK, POMT1, POU3F3, PPIAL4A, PPIAL4D, PPP2R1A, PPP2R1B, PPP2R5C, PPP3CB, PRDM16, PRIMPOL, PRKAG3, PROX1, PRR7, PRSS50, PYGL, R3HDML, RAB11B, RAB6A, RALGPS1, RANBP10, RAPGEF3, RB1, RBAK-RBAKDN, RBFOX3, RBM26, RBM8A, RC3H1, RDH5, REXO1, RGS12, RNF135, RNF215, RNF217, ROBO4, RORB, RPH3AL, RREB1, RTN4RL1, RUNDC3A, RUNX1, SACK1A, SACK1C, SALL1, SCEL, SCUBE1, SEC14L2, SEC24C, SEMA6A, SEPTIN9, SERPINF2, SGMS2, SH3BP5, SHFL, SIAH1, SIN3A, SLC16A1, SLC22A4, SLC22A5, SLC24A3, SLC26A4, SLC29A2, SLC2A9, SLC37A1, SLC46A1, SLIT3, SMIM14, SNX29, SNX3, SOD1, SORBS3, SORD, SORL1, SOWAHB, SP100, SPESP1, SPNS2, SPON1, SPRN, SQLE, ST18, ST20-MTHFS, STX17, STX2, SYN3, SYT1, SYT2, TAF1A, TAF4B, TANGO6, TARS1, TAT, TBC1D24, TBCA, TCF7, THRB, TIAM2, TIPE1, TJP1, TLN2, TMC3, TMC5, TMCC1, TMEM196, TMEM202, TMTC1, TP73, TPM1, TPRG1, TRIL, TRIM73, TRIM74, TRPM3, TRPV1, TSHR, TSPAN16, TSPAN9, TTC39B, UPB1, UPP1, USP30, USP54, USP8, VEGFA, VIP, ZBTB20, ZBTB25, ZG16B, ZNF19, ZNF609, ZNF729
Column: 13046_2020_1664_MOESM5_ESM.xls-down_test_vs_ctrl-Unnamed_20
Caption: combined with the significantly different ones obtained from our own experimental chip analysis (Table S**3**)  Additional file 5

Paper: PMC7427719
